Paper: PMC11714303
Source: Rummagene, which extracts columns of genes from supplementary tables. Genes are given as human symbols even where the study used another organism, and not in the table's order.

Column: v1.xml-Table_1--Gene
Genes (16): ADCY1, ADCYAP1, ADRB1, AKAP5, CALB1, DISC1, DRD1, GRIN2B, KCNN3, PDE4A, PDE4B, PDE4D, PRKACB, RAC1, SCN1B, TIAM1
